Paper: PMC9271491
Gene lists read by software from the paper's tables and supplementary files (Rummagene). Names were converted to human gene symbols, whatever the organism studied; row order is not kept.

Column: mmc1.docx-0-Code
Caption: Supplementary data 1
Genes (14): AVIL DAB2 MED1 MED10 MED24 MED27 MED29 MED4 MED6 MED7 MED8 MED9 NECTIN1 NECTIN3
